Paper: PMC8321673 (part 2 of 2)
Gene lists read by software from the paper's tables and supplementary files (Rummagene). Names were converted to human gene symbols, whatever the organism studied; row order is not kept.

Column: LSA-2021-01099_TableS4.xlsx-Protein_abundance_conc-Gene_name
Genes (2492): APOBEC3C, TGM1, ADGRL3, RPAP1, CCP110, ZNF99, DYNC1LI1, SPARC, CASP8, SH3BGRL, ZKSCAN1, HIVEP1, IGFBP4, TLN1, MAN1B1, CUBN, PIK3R2, RNF113A, WAC, IPO5, LOXL2, S100A7, H1-6, ASXL2, ZNF350, KIF1C, ACAD8, TMED10, TSC1, MDH1, GPCPD1, LRG1, BRMS1, MAPK7, PI16, PROCR, SNIP1, BCL10, MMP14, MORC1, SORCS2, CFP, MYL2, ZNF579, NRROS, MYO15A, OR2M4, SERPINE3, UTRN, VWA3A, FGF13, CROT, POP1, EIF4G1, EPHB6, CSTB, KIAA1143, WRAP73, STOML1, ZFHX2, ARFIP1, MYL6, MISO1, PEX14, FRYL, ANKS6, MPDZ, LCAT, NASP, ESAM, HIBADH, HSP90B1, MYOZ3, COL21A1, F8, ARHGAP5, DCHS2, PIWIL1, ADNP2, GLI4, FIP1L1, CFTR, MCL1, RNF223, HBG1, CERT1, CD207, ALDH2, HMGCLL1, BCL7C, PIH1D2, STK35, SORCS1, CYP4F22, TARS2, PIP5K1B, STPG1, MOSPD3, TMPRSS13, APOH, AFDN, BNIPL, GOLGA4, CEP20, CABP7, EIF3A, TMPRSS6, SLC4A2, AMDHD1, RBBP8, ZNF880, RGS9, SIK2, PSME1, SBSN, SPDYA, AMY2A, IFTAP, HSPA8, MAN1A1, ZNF534, FSIP2, DRC11, DYRK3, CA3, IL33, PPFIA1, KIF13B, SYT16, WFDC8, COLEC11, NFYA, VPS53, FZD6, URB1, PFN1, GCN1, MAPRE2, POLR1A, BCR, RNF180, FEN1, ADAM19, USO1, ROR1, ARPP19, MED23, LEFTY2, LMAN2, DCD, PACS2, LTB4R, PHB1, CHD5, MNDA, SRRM2, AHR, PGK1, CCDC152, NEK2, BLTP3A, SELENON, ERAP1, BCAS1, DCTN2, STOM, TET2, VPS50, DDX5, PSMA1, NOCT, SLC16A1, RIPOR2, CFAP276, INCENP, CEP120, FBLN1, SLA2, TMEM131L, DNM1L, BAIAP2, MLXIP, SEMA3F, IGLL1, ZNF638, SERPINB6, IRGQ, C15orf61, ERCC5, AK1, RAB11FIP5, DUSP28, TRIB1, UBE4A, RAB40B, ERLIN2, TCP1, CDA, HTRA4, DCAF6, TMCC1, BACH2, PEAK1, ALDH1A1, SNX6, C7, POSTN, CFAP54, BRWD3, KIF5C, C4orf46, POMT1, NUP98, FSTL1, GFM2, PKP2, RETSAT, RNF40, PNP, ABO, MINAR1, SH3BGRL3, RNASE4, PIGK, RAB41, SERPINF2, COL10A1, BPGM, MEI1, CFAP69, KIF21A, SRPRB, SCAND3, ADGRF5, CPO, ITGB2, PRTN3, GLIPR2, PREX1, NR1D1, NAV3, MELK, EMILIN2, ABCA4, NUDT7, NCAPH, MPP7, IL1RAP, RPL27, MATN2, CRAMP1, INPP4B, TSKU, MACF1, HASPIN, STIP1, SYNM, CGREF1, KIF18A, GAS2L3, FGA, HSF4, C9, PHF21A, ADH1A, MMRN2, SLIT1, ARPC4, AMPD3, NUMA1, RNF13, MMP9, PTPRF, GDAP2, COBL, ACOX1, SLC6A11, COX8A, NKD2, PDCD10, LGI1, GPLD1, IGF2BP3, ATRN, NGDN, GBF1, LMTK2, ERLIN1, COL23A1, LEKR1, FAM222A, TSN, DPF2, FLG2, PNLIP, RASGRP3, NCBP2L, CDH13, USP2, ADCY7, VEGFA, PSMB2, TMF1, NOD2, TAF5L, ARFGEF1, UBAP1, RNF214, YWHAQ, ITIH4, DNASE1L3, SREK1IP1, SYNE1, RGS10, CST6, KITLG, TTLL3, MYH7, HS6ST2, APOA4, PLEC, RFX4, ACADS, PLEKHA2, FRMPD1, RALGAPA1, PRSS2, PLXDC2, CDC123, GLYATL2, COG7, RALA, ST3GAL6, PIGR, GOT1, NUP210L, UBE2V1, MAP1S, ADAMTS13, GANAB, CFHR1, LAMP2, CHLSN, CHGB, EDEM3, MAP2, CDK15, HDAC9, KRT16, ADH7, PSMA7, ENO3, SEC23IP, LGALS3BP, LDHAL6B, GSG1, TCTN2, CTR9, RAMP2, MAP9, ADCY4, RNF25, MMP24, HNRNPU, ADCY1, C1RL, SMYD3, MRPL52, GP5, ZNF112, DNAAF1, FGF10, ZDBF2, DENND5A, PALS1, DDR1, USP4, RECQL5, ARHGAP1, TTC12, MYO18B, SLC38A7, HCN4, COL18A1, WDHD1, SACM1L, ADGRL2, XRCC6, SMC3, KIAA1958, HELZ2, UGP2, MYL4, LAMP3, APOC2, GTPBP10, CACNG2, KLHL14, TET3, CPT2, NHSL3, TTLL13, VASP, CCDC126, SLC12A9, SYTL2, FLNA, SIRT3, MPRIP, TALDO1, KCNN2, ST7, AMY2B, RIC8B, KLHL18, IMPG1, GTF2I, TEAD1, FNDC7, AGGF1, CENPI, CAMK4, ITGAL, TUBA4A, KLHDC8A, CTSG, CCM2L, DCAF12, HAP1, ELANE, ADH4, CCDC142, RPL31, FBLN7, REDIC1, DCDC1, AATF, GBP4, MCM3AP, HELZ, C1S, CEMIP2, DHX33, GARIN5A, SND1, ZNF433, CMBL, SLC25A31, ITGA6, CCNYL1, TBC1D10A, WAPL, FZD3, KRT35, CDCA2, EPHA3, KIF7, SDAD1, NEK9, KAT6A, DYNC1H1, ZBTB17, SGSM1, CALD1, APOL3, STIM1, ANXA3, ZMAT5, RIN3, RNF213, CHL1, CD109, FAH, PPIF, SKIC3, TRIM3, ECM1, BOD1, SHTN1, SLC38A10, PPM1H, ZNF717, F12, ANKS1B, STAT4, PALB2, GP6, MMP2, PDGFRA, MUC16, EIF5, USP45, ARID4B, POLN, CLSPN, OBSL1, CNOT3, MYOT, KIDINS220, PRAP1, CD5L, MRM2, TPM4, CFAP57, CTSD, RDH5, SH3TC1, HBP1, DPP6, PCYT1A, FBXO7, SSUH2, ADAT3, FGD6, CRISP3, RPS6KC1, PYGM, CHD8, CLNK, GPR158, L3MBTL3, CHI3L1, CTSW, PYROXD2, CXXC1, TDRD3, PLCB1, PAFAH2, ABCG4, FOXA1, SBK1, NUCB1, PPP1R12C, FAM161B, FER, FGD2, LILRA3, CTSB, XRCC1, MROH2A, PCDHB13, FGD4, FN3KRP, KDM5B, PNPLA4, SRI, AFG1L, SIRT1, ITIH2, LRBA, DLG5, CSE1L, ALKBH4, C1QC, GSTA4, MTCL1, DACH1, OR10T2, DPY19L4, AKAP9, GGA3, SACS, GDAP1, MMRN1, FRMD5, CST3, FAT1, TRIM45, GTPBP4, ETV2, SCAF8, CFH, ADIPOQ, ZFPM1, FGG, CCDC54, SPP1, PIK3R5, DDX55, TANC2, CNTN1, NES, MFAP4, PLEKHA5, IRAK1BP1, SEMA6A, DHX29, CPA1, CSTF1, KANSL1, OSBPL6, SULT6B1, F11, INPP5E, CCDC171, ZSWIM9, FANCI, HMGCS2, WSCD2, PRPF40A, ANKEF1, MYL1, PJA1, MROH2B, AHNAK, DYNC2H1, ACACA, DEUP1, DOCK7, NOSTRIN, MAML1, COL28A1, NPTX1, FN1, SPIDR, HAUS6, PHC3, MYH8, CALU, KSR2, TRMT1L, TTC13, TERT, SNX2, ACTR1A, H1-5, NPL, SPO11, SCUBE3, ERBIN, FER1L5, ORM1, ZNF488, HRG, CCDC71L, KRT77, AVIL, FARP1, AP4E1, SPTBN5, SAXO2, LARS1, CEP295, FCGR3B, PABPC3, TRPC4AP, OR4C6, MIA3, GPX4, KNTC1, IFT80, DLST, CTPS1, APOE, SGSM3, NUP205, ADAMTSL2, JCHAIN, PIK3C2B, EXOC4, PCYT1B, KCTD1, GRHPR, CCN2, CLPX, PLB1, UAP1L1, TF, REG1A, P4HTM, NDFIP1, RAB15, NOC3L, SMPD2, IDE, ZNF615, GUCA2A, HBG2, FERMT1, SULT4A1, ACSL6, UBL4B, RAB19, PSMB6, SHCBP1L, DHX8, RABL6, PCMTD2, CA1, ZIM2, DNHD1, CSPG4, HSPA5, SARDH, ACTBL2, ARMCX5, IKBIP, ANO8, EPPK1, NIPAL3, ABCC1, ELOVL4, SCG3, SOD3, SLC37A2, MAP2K3, CAMP, DDX27, KRT17, WDR47, DYRK1A, RASGEF1B, MARK4, NIPAL1, DDT, LOXL3, MAP3K14, DOCK11, ZC3H18, TBC1D31, GDA, MAP3K9, CUL5, AUH, MAGEB3, DUSP9, ATP8B2, RPL32, PKIA, PRKDC, PSMB3, MAPRE1, ARIH2, NRXN3, PLEK, DNAJC8, TRIM42, ANXA6, IPMK, MYCT1, RPL9, CIRSR, NAMPT, DIP2A, CELA2A, LTBP1, PKDREJ, PRDM1, SPATA31D1, APP, G6PD, GRSF1, ZNF469, KRT1, BLK, COL4A1, USP14, LRRC4, FYB1, TNFRSF11B, CD99, S100P, ZSCAN18, KPNB1, DROSHA, TRMT5, ASCL4, VAC14, SI, KDM5D, PIWIL2, COMP, TRRAP, AZGP1, ADRA2B, PTPRG, ANGPTL3, LEPR, CCDC12, IZUMO2, DMRT3, DDX43, GRXCR2, INTS11, TRAP1, RIPOR1, VPS54, PC, HPR, ADGRV1, HAS3, TBXAS1, SERPING1, ZNF181, PAFAH1B3, CAND1, KCNMA1, SPG7, RPL22L1, NOLC1, ECE2, SYCE2, CFHR5, TTC24, GOT2, SERPINA4, ESYT2, B2M, RHOBTB1, IL1R2, C11orf71, VIM, SLC39A8, HTRA1, TLK2, PLD1, RASAL2, IQGAP1, MICALL2, PPP4R4, JMY, PSMA5, CACNA2D4, MCRS1, PTPRS, HNRNPA3, EEF1B2, MIPOL1, RABEP1, FETUB, ZNF432, PARP2, SDHAF3, RBL1, PDS5B, MTNAP1, SERPINA9, ADGB, YWHAH, NFKBID, IGFBP5, UHRF1, VCAN, PI4K2B, CASKIN2, CFAP53, LTF, TRAPPC12, STAC, DBH, AHSP, C1orf56, COA7, SCN7A, JAK1, DBI, B4GALT1, CP, SAV1, TFAP2D, SMIM11, TDRD6, SERPINA1, CNDP1, HGS, TENT4B, PKHD1, AP5M1, CAPRIN2, HHAT, MCF2, SLC17A5, C18orf63, DCDC2B, SF3A1, MDFIC, SRF, USP49, HUWE1, HERC2, ZC3H7A, CDC14A, SNX29, PASK, TRMT11, SUGT1, PTK2B, KRT14, MTHFD1, TRIM6, NFRKB, TBC1D14, SPEG, KRT2, PLXND1, ATRX, TMEM190, ZNF251, ILDR2, BDKRB1, ZAN, LSM10, APOA5, KRT6A, UBR1, GNPAT, MYL3, FUCA1, PGLYRP2, TTC3, FGB, FERMT3, MAPK13, DST, CSRP1, SNAPC4, AFG3L2, CDHR2, TMEM212, C4BPA, VCP, VILL, CSAG1, OSBPL2, RREB1, ZBTB3, GEN1, SHANK2, CNN2, TGFBI, SERPINA6, HBB, RBM22, CREB3L3, FABP1, APOL1, NCBP1, TBCD, ADAMTS5, TGOLN2, TMC2, FCRL5, FBXO47, AASDHPPT, KIAA0586, FBXW10, COL3A1, ZNF518A, SPATA18, ZER1, NARS1, USP31, F7, PNPLA8, PPM1B, IFT57, GABRB1, ARID5B, SLAMF9, CENPC, CDH5, GOLPH3, GNB3, ARHGEF11, CEP83, RRP1, U2AF2, FOXL1, LGMN, NUCLEOLIN, GDI2, FGF21, ARHGAP26, RALBP1, H1-4, STXBP5, PLEKHA7, TIGAR, RILP, CCDC60, RCN1, RAB29, ISCU, ZNF283, OSGEP, CLTC, C3, ADAMTS1, CASP10, LPIN2, RAB39B, TMC5, C1QA, TYW2, DCUN1D4, PZP, PRKCE, CEP135, CPAMD8, ERF, ACTN3, ADARB1, PMS1, IGFBP6, MDN1, RPS7, LUM, ABCA6, ZNF239, NUDT21, GAN, MRPL38, FBP1, SIGLEC11, NUDCD1, PRORP, CWF19L2, PSME2, ZNF263, ITIH5, RYR3, BLTP2, DNAH10, IGSF21, AHSG, TGFB2, CHDH, ARHGAP10, BPI, CD27, CDH15, CTAGE1, TBC1D9, MOV10, TELO2, LRRC45, ADGRB1, WDR97, DDX51, ILF3, OVCH2, SH3PXD2B, NBN, ATRNL1, BBS7, LRRC59, PRPSAP2, WNK1, IGDCC4, LDLR, TKT, FGD3, GALE, CCDC110, AMZ2, PPFIA4, TGIF2LX, ZBTB16, FHOD1, F9, CFHR2, BICRA, H4C1, UBR4, PLXNB3, VCAM1, COL6A5, AKAP10, KIAA1210, PSMD10, BDNF, GSTP1, CFB, TYMP, RAPGEF2, GTF2E2, CLU, TREML1, SHPK, DECR2, C1QTNF2, TBC1D8, ARAP3, CCT6A, C1R, MATR3, FCN1, MTREX, AMBP, PTPN21, WDR36, PDK3, HYDIN, CEP19, FCGBP, PCLO, CLIP3, FKBP10, PGD, SPINK1, MYBPC1, P4HB, LRRK2, ZRANB1, ARHGEF10L, KRT20, CDC5L, BRME1, TFIP11, CEP250, CAP1, ZNF639, TXNDC2, RFC1, FAM171A2, PSMA2, CCIN, CAPG, TTC36, PLXNA3, AGT, HNRNPK, APCS, FGF4, FKBP1A, ITIH3, GET3, SMG1, SEC22B, WFS1, ADAM9, PPM1A, ABCB9, PRDM8, HNRNPDL, SERPINE1, APOA2, DCTN4, AGBL1, NEUROG1, ITIH1, CRP, EIF3G, ABAT, PDIA3, FDXACB1, TMCO4, GPI, NEK10, BRCA2, C6orf132, CSN1S1, OR6C70, GALNT2, CHST5, NYX, KLHL29, INMT, LAMA2, NIPBL, SEMA4B, ENO1, PRDX6, APOC4, SRCIN1, ARPC3, SYTL5, CARD9, TENM1, PCK2, FBXO16, IDH1, ZFAND4, GLT6D1, CLIC1, VWA8, UVSSA, KMT2E, DGKD, LTA4H, DIAPH1, HSPA9, UQCRB, COL1A2, SMARCA5, CENPF, ABCA8, TMC7, UBR5, PCOLCE, EEF1A2, GRID2IP, STT3A, MPPED1, HPRT1, MET, TMEM87B, RELN, ICE1, SLAIN2, MYO1B, TNFSF9, PRMT9, UGT8, PRSS3, NONO, UBE2O, CTXN1, ESRRB, RBM43, CLEC4C, OXNAD1, ARHGAP39, ZNF221, NBEAL2, PPIA, PLEK2, FBXL5, TNRC6C, TUBB, C8G, PIK3CD, PARVB, NCAM1, CASS4, RUFY1, APC2, S100A8, SAA1, RAB17, ITGA8, UBR3, RAB39A, TMCC2, SAA2, DHRS7C, CBX4, CD44, NOVA2, NHSL2, C5, WDR64, ATP6V0A2, PRKCA, RIF1, KLK11, CNOT7, ANAPC5, SERPINF1, TTC27, KCTD8, CFI, TOP2B, PROS1, PIEZO2, ERN1, CTSA, CSF1, NSMCE3, PDPR, GMDS, VTN, APOF, RARRES2, EIF2AK2, PGAP4, GCLC, LDHA, ADAMTS2, TUBA1A, ATG2A, ANTXR2, NDUFS2, DPY30, OR51B4, GINM1, RAN, SSB, SELENOP, PFDN6, EFS, PPFIBP1, MOCOS, SNAP47, BCL9, SLC41A2, SETD2, S100A12, ALDOB, WDR87, DDI2, NEK5, MACIR, PTPRR, GPRIN1, PLOD1, MYH11, TCOF1, MCF2L2, FAT2, OCRL, PIK3R6, PYGL, SHBG, ACLY, ADAM22, USP15, PLCD1, GALNT11, KMT2C, GGPS1, KRT5, GPATCH4, EP300, FTSJ3, HCN3, DDX10, EPB41L3, ARHGEF10, GNPTG, TBC1D2, ANKFY1, AKAP6, NPC1, HLA-B, OGDH, CD14, RBM15, MYO9B, NCKAP1, CLVS1, CYLC1, OR6A2, HBA1, ATR, TACC2, EIF3E, PEAK3, FAM114A2, GEMIN2, CAVIN2, NLN, STK32B, ASZ1, THAP1, CSF2RA, ECM2, SMC4, BTD, TUBB3, PRG4, IGF2R, TMEM200C, CLGN, RUSC1, AFM, PSMB9, ESYT3, HECTD2, HMGN5, SOBP, SLC5A9, PDZK1IP1, VPS18, S100A13, TDRD12, FLACC1, SLC6A1, ERO1B, TESK2, USP25, REV3L, SRRT, ERBB2, HYLS1, GCC1, CAMK1, CRNKL1, SARM1, OSBPL5, NEFH, TTC21A, PPP1R26, BANF1, CCSAP, DLC1, ABCA1, KCNB1, ZZEF1, SCRN3, DNAH1, BARD1, CBS, MERTK, CRYZ, PRSS1, TOMM40, TTF1, INTS1, REG3A, KRT10, ZNF277, ABCC5, MEPCE, BLVRB, PIGG, ITM2B, SPP2, EML2, UNC13C, PRKCSH, CNOT9, MCM2, C8A, SUCLA2, RRP12, TRAPPC11, BHLHE22, PCGF5, FST, PUS7L, LCOR, ALAD, SLC27A5, MGP, PLBD1, UBE2N, YWHAZ, CAPN9, ICAM2, HYOU1, DYNLT5, LRRC14B, LCN2, RASGRF1, EARS2, FDX1, LRRC3, SERPINA7, PYGB, CCNT1, EEF2, PSMC3, LRIG1, JSRP1, WWC3, LONP1, NACC2, CEP350, RPL15, PCCB, PARD3B, MYO1E, PRKRIP1, OGN, TBC1D10B, ATP2B2, FGFR4, GPR161, NOP16, GAP43, PKLR, ICOSLG, DPH6, TMCC3, CIBAR2, CCNL2, PARK7, OR6K2, GC, EPB41L4A, SEMA6C, NLRP14, PKP4, BRSK1, QKI, ANKAR, NDUFS1, TPRA1, DDHD2, MMP11, A2M, ZGRF1, OR2T1, SOS1, ADA2, CCDC150, CKM, LTN1, SPTB, RAD50, CATSPERB, CLEC3B, F5, PLXNA1, SCGB1A1, FAM135A, CPN1, CALR, DSTYK, RAPH1, CAPN7, TIMD4, LDHAL6A, PDPK1, ZNF462, TEP1, SPIN4, RBM42, RAB3IP, LYVE1, ELFN2, BSN, AIFM2, B3GLCT, KRTDAP, SEC22C, LAMB2, MICU3, GIPC3, VMO1, TIAM1, NBEAL1, KHDC4, GRIN2A, BLM, C4BPB, TEX14, BASP1, OR2AK2, KLHL10, ARHGEF26, CHRNA4, CIAO2A, PON1, TIMM44, PROC, NLRP13, ZNF560, NEB, C4A, IQSEC2, ADAP1, FBXO17, CSMD3, MAGI2, HABP2, OTUB1, JUP, FBF1, LDHB, S100A9, MRPS34, PLA2G4B, POTEE, OR5A1, DAB2, AKNA, SOD1, NT5C2, SLC39A10, SLC27A2, CA2, ZNF587B, LINGO3, PKM, KREMEN2, HPSE, ZP3, MRPS15, QSOX1, CPN2, FCHSD2, ZBTB20, PRKD2, MGAT1, ALG13, SPATS1, LCP1, ZNF385A, TDRD15, HNRNPUL1, GAR1, GIMAP8, TEC, ZNF541, MLLT1, LEP, HSF1, SCUBE1, MAP3K11, CHAF1A, MATK, KALRN, PRCC, IGFALS, BRIP1, KAT2A, PCYOX1, CORO1C, CEP104, KRIT1, OSBPL3, SEMG1, SLC4A1AP, VIRMA, SPATA22, HIC2, F10, CPT1A, SPG11, MYCBP2, CHD4, ALS2, MAN2A1, FAM3B, WBP2, ARSG, ATM, GOLM1, PPP1R15A, ABHD10, GLB1L, C17orf75, NAV1, MYOM1, CILP, CELSR3, CAT, RMDN2, C6, ZC3H11A, ZKSCAN3, HSPD1, DEAF1, LRTM3, HEATR9, KRT9, VMA22, GULP1, TAGLN2, CNTNAP4, RABGGTB, PTPRCAP, RSPH3, ZC3H3, PIK3CA, MYH9, TP53BP1, RSF1, ZYX, MAP1B, ZDHHC16, SULF2, CYRIA, ARSB, PDILT, VWA3B, HYI, PAK6, YWHAG, TNXB, CLCC1, C1orf141, NRP1, PCDHB6, PSD4, TTC39B, HMGXB4, FGD1, SP100, GGTLC1, DAAM2, ARHGDIB, A1BG, RBBP5, MMP16, RBMXL3, ZFC3H1, LIMA1, TTC9C, NTNG2, TRDN, TEX15, TRIM46, MYOC, ZNF611, ANK2, EBF2, TBC1D22A, UNC45B, FOXK2, PRKACB, FILIP1L, KLK10, TET1, VWF, ANPEP, RFX7, PALMD, KIR2DL4, TMPO, ZFHX3, CCN6, CPS1, DIDO1, RNF181, TLN2, SFTPB, PROZ, ISLR, SOWAHB, TDP1, TASOR, IMPG2, AIDA, DDX46, TSHZ1, NAP1L1, PAPLN, XPO6, IL1RAPL2, SFMBT2, PVR, CADM1, KIAA1755, FAM47B, WDR19, ARHGAP35, MICAL3, SULT2A1, IL33R, THBS1, TSHZ2, SMPD3, PDP1, GTF2F2, SF3B1, GXYLT1, RASA2, ASB1, PTPN22, TICRR, APOB, WDR1, AOC3, PDE3A, LRRC70, MB, CCSER1, SKIDA1, SLC4A1, HCFC2, CSF1R, SNCA, EPB41L2, TEX55, ICAM1, UQCRC1, THAP9, MCM10, DOT1L, LOXL1, COLEC10, MAN1C1, SQOR, RAB1A, PCDHGA2, EFEMP1, GUCY2C, TNC, GLYATL1, ZNF550, HMGB2, RYR2, DEPDC7, RANGAP1, AP3B2, C19orf53, BBOX1, RNF216, ADAMTS3, S100A11, B3GNT2, PLCH1, MTPN, PXDC1, NFIB, CEP89, SLC6A17, CIMIP1, COL6A3, MCAM, SBDS, CES1, DDX31, APOC1, LMTK1, ARRDC3, CLASP2, CTBS, ASGR2, ANXA2, PEG3, PF4, KMT2D, CROCC, SAE1, ADGRA3, VSIG4, KLKB1, SRRM4, MASP2, OLFM1, TMSB4X, MICU2, HSPB6, ESRP1, LZTFL1, FSD2, DCXR, CPSF3, DNAJC25, OIT3, CHGA, CPB2, OXTR, APMAP, FCGR3A, L1TD1, CMYA5, RBP4, ATP10D, SPRY4, ADAMTSL4, EPRS1, THNSL1, RACK1, NSDHL, CCDC93, CD163, WASL, RPL6, USH2A, NIN, ITPR1, NID1, C8B, ANKRD30B, EML5, FUCA2, SLC9A3, UGGT1, NEDD8, PRAG1, BTK, RPS19, TROAP, KLB, CHD2, SIX4, ANKRD11, WDFY4, PDCD11, ATP5F1B, VCL, ETFBKMT, ERBB4, ERICH6B, ZNF318, UNC80, MYO5B, LRP4, TRPV4, NIPAL2, CACNA2D3, MVB12B, UBQLN4, SVIL, FGD5, INHBC, DCTN1, APOD, SAMD10, AXIN1, PEPD, SEMA4G, KLHDC9, PTPRJ, FHIT, CALML4, MAPKBP1, PTX3, TIMP1, CEP41, ALDH18A1, HGFAC, PLXNC1, NPHP1, ZNF879, ZNF74, SUN3, CSDE1, HSPG2, CUL1, CPNE9, SULT2B1, THBS4, TGDS, ZNF609, A2ML1, RAPSN, PLEKHG1, TMEM63B, TOMM70, BCO2, MKX, BNC2, DMRTA1, L1CAM, FASN, GPX3, CCDC91, MELTF, SGK1, MYBPHL, ZNF853, DEPTOR, WDR6, SPTAN1, NSMAF, MC2R, USP29, ITM2A, CDH2, SAXO6, DNAH2, PTPRB, DNAH14, NIBAN1, MMP8, MAN2A2, KCTD14, KIF5A, ATP5F1A, RBBP9, KRT6B, DMRT2, TBATA, MAST4, RAB27B, CLEC20A, CAV2, SLC75A1, NLRP6, ITGA1, GRM7, CDC42BPG, HSPA1A, CELF3, FREM3, MMEL1, CRHBP, BHMT, ARHGAP23, CAD, INTS10, POMGNT2, PTCD1, PMP2, SURF6, NLRP4, ZBED2, GAPDH, CLRN1, RAI1, ANG, ALDOA, OR5T2, ZNF592, CORO1A, PRPF6, PLA2G7, DNAH17, SPHKAP, VPS13A, CRTAC1, COL1A1, RASEF, MRC1, DHX32, HIP1, GSS, PTBP1, VASN, WDR27, FRG1, CEP290, OR1J1, ITGB3, PTGFRN, KIAA1614, SPECC1, H6PD, WARS1, ZNF248, PARP11, SNX1, CUX2, YWHAE, HPD, ATP5PO, PGLYRP1, OAF, ADCY6, XPNPEP3, TBX1, SFTPD, MBL2, POLD1, CNPY1, YTHDC2, ALDH1A3, APOM, DGKB, ADSL, IGFBP2, BCAP29, DAG1, JMJD1C, RFX6, CAMKK2, B3GALNT1, HFM1, GSN, ZUP1, PARP1, CLDN17, SMU1, IGFBP3, CCDC57, FH, NUCB2, NPAT, FTCD, SAA4, FIBP, PRDX1, LRIG3, PLG, TMEM141, CD59, ATF7, RNASE1, CLSTN2, NRK, FTO, ARAP2, ITPR2, C1QB, CCL14, TTC21B, KIF15, WDR76, MICU1, HNRNPA2B1, SERPINA2, TRIM9, CDH1, OLFM4, SAMD9L, TRAPPC8, FAHD1, PPT2, PIPOX, CLNS1A, CKAP5, MST1, ATP10B, SMCR8, GABPB2, LRRFIP1, KRT79, SVEP1, TFRC, LRRTM4, AGXT, APOA1, TBC1D30, HAX1, LGALSL, FABP3, TTR, EPB41L4B, ADGRG6, CNTLN, TTBK2, SERPIND1, TECTA, OSTF1, MEPE, MARCKS, MTFR1, HYAL1, HNF4A, ZBTB4, CC2D2B, MFN2, SOWAHC, ZNF382, F2, PDHA2, CHCHD4, DUSP1, SERBP1, ADA, COL11A2, ALPL, LPA, POLQ, PRRC2B, MFSD6L, AK3, SERPINB1, COL13A1, SLC6A2, DMD, PRB3, IGL, ATP9B, PON3, ALMS1, MYT1, CLIP2, LARP6, B4GALT5, DEDD2, TARBP1, PRH1, HAO1, FHAD1, PNPLA7, VPS13B, CHST9, PTX4, ACSM1, CTBP2, ACTA2, CCNB3, FGL1, CPA4, ACAD9, COTL1, NDE1, APOBR, GRIP2, RPGRIP1, C2, DLGAP5, OPA1, MYO5A, LRP1, SPTA1, C2CD3, RPA1, PCMT1, F13B, ASS1, BBS5, MNT, OXCT1, CHD7, PADI1, FNIP2, PLTP, RSU1, TP53I3, HJURP, TXN, RNF5, GOLGA1, KNG1, USP7, ZNF784, CHAT, DNAJC12, TOPAZ1, ABCC2, AMY1A, PDHB, HSP90AA1, ORM2, BAIAP3, CNTROB, PECR, IGLL5, MGRN1, COL4A2, SMPDL3A, ARSL, STAT5A, CDC42, TOGARAM1, TENM2, GABBR2, DYTN, HPX, ADAM30, VPS13C, SRGN, SERPINA10, TMEM203, YARS2, OR5T1, DGKG, CCT2, TXNDC11, COQ5, XPO1, SORD, WIPF3, ADAM20, BEND5, NEO1, PIWIL4, ABCB5, PCDHGB6, CFHR3, SCGB3A1, POLR1G, VNN1, FYN, ITPR3, GPT, TMC3, TIGD6, KCNH6, MLLT6, CYP2J2, GIGYF1, MAP3K4, MLX, PIGA, FCN2, CPNE1, OPHN1, GPC3, PPP1R3A, ERCC3, STX19, LCMT2, SDC1, SCYL2, PRDX2, PRX, USP30, CTNNA3, BST1, ERICH3, FKTN, SERPINC1, ANGPTL7, NGRN, CCDC88B, PCSK9, ACSL4, ROCK1, IGFBP7, DECR1, EFCAB13, KIF1B, CFD, NFX1, SLC7A11, SERPINA11, PMCH, LNP1, RIPK4, BUD13, APOC3, SHH, MSN, CCDC138, N4BP2, SLC22A9, FEZF2, COMMD7, PIP5K1C, PTGDS, FERMT2, MPO, PAM, FAM3C, CAVIN1, FURIN, ZNF397, PPBP, TUT4, GSTO1, CETP, EIF5A, TTLL7, ADCY9, POLL, IMMT, RPRD2, CHPF2, ABI3BP, CTNNA1, TUBB1, ZNF335, EPS8, TDP2, CTDSP2, SRGAP2, SEC14L1, INPP5K, CD84, RABL3, MINPP1, GRIA2, LRTOMT, TIMP2, CARD10, TUBGCP6, HUNK, S100A4, TRANK1, NUP35, ETF1, LBP, GGH, CDK10, NOL12, BMX, AK8, MCC, LAMB3, CENPE, UNC13A, OVGP1, RNF212B, HSPA4, IFT172, MYOF, HELB, TMEM102, LRRC47, ALCAM, PIK3AP1, MTMR1, RAC2, ATP10A, CHFR, HLA-C, CETN2, CORO2B, TDRD5, COL6A1, OR6B2, LYZ, PGP, FRMPD4, IFT140, BCHE, SELENBP1, ECPAS, MSH6, C4B, CNOT1, TRDMT1, GRIP1, BNIP3, PSMD7, PPP2R1A, ERCC6, RECK, CCDC13, MAP2K7, HRNR, SATB2, DNAJC16, WDFY3, SERPINA5, SPMIP4, IL6ST, NELL1, TPI1, HP, ZNF148, SELL, DNAH8, PPIB, TOR3A, MASP1, CCDC68, GLB1L3, CHKB, ANKRD35, SPARCL1, EPHX1, PSIP1, SERPINA3, PICALM, STAT1, EEF2K, ENPP1, FSAF1, AKAP19, FCN3, IRAG1, THNSL2, SPATA31H1, NNMT, UGGT2, PDLIM1, GOLGB1, GPR75, SYNE2, RPUSD4, PSMD8, THOC7, CFAP157, BMS1, MRPL3, HLA-DOA, LIN7C, AGRN, FMNL3, PRDX5, HLA-A, SLC17A7, CFAP52, ROCK2, DNAH11, PLXNB1, UNC79, BPIFB1, CTAG2, PLXNA4, NUP93, TNRC6A, TSPAN4, TRIM72, HSP90AB1, COQ6, TLCD2, ALB, DNAH12, ETV6, NPTX2, TGFB1, RAI14, ROBO4, DHX38, SLC25A24, IQSEC3, SPINK5, GNL1, ASL, ADAR, SNX20, MARCO, HBD, ANXA1, UBAP2, SSC5D, CNN1, DGAT2L6, ABHD16A, DIO2, ITGAX, PHF11, MEGF8, GADL1, FUBP3, HR, KBTBD11, CYP4V2, TPR, NAT8, FIGNL1, GP1BA, OR51A2, ENPP2, FAM135B, OR11H6, F13A1, ADAMTS4, ABCB1, SBF2, TNIP1
